Paper: PMC7546891
Source: Rummagene, which extracts columns of genes from supplementary tables. Genes are given as human symbols even where the study used another organism, and not in the table's order.

Column: fonc-10-01566.nxml--Variables
Caption: to screen prognostic factors from a total of 19 m6A-related genes. As shown in **Table 2**  Univariate and multivariate analysis of overall survival using the Cox proportional hazards regression modelAgeSexT StageN StageM StageHistological gradeTNM stageCancer statusLateralityRaceHemoglobinPlateletSerum calciumWBCALKBH5FTOMETTL3METTL14WTAPYTHDF1YTHDF2YTHDF3YTHDC1YTHDC2ZC3H13METTL16KIAA1429CBLL1IGF2BP1IGF2BP2IGF2BP3RBM15RBM15B
Genes (19): IGF2BP2, YTHDF3, YTHDF2, IGF2BP3, FTO, METTL16, METTL3, ZC3H13, RBM15B, VIRMA, YTHDC1, WTAP, YTHDC2, IGF2BP1, ALKBH5, METTL14, YTHDF1, RBM15, CBLL1
